Paper: PMC4423210
Gene lists read by software from the paper's tables and supplementary files (Rummagene). Names were converted to human gene symbols, whatever the organism studied; row order is not kept.

Column: ncomms7718.nxml--K58_K54
Caption: to be active against at least one DIX-Ub, except for USP5 (Fig. 5 and **Table 2**)  Four groups of DUB specificities towards DIX-Ub conjugatesUSP14USP5*TrabidA20OTUB1
Genes (14): UCHL3, USP1, USP15, USP16, USP2, USP20, USP21, USP36, USP4, USP45, USP51, USP6, USP7, USP8

Column: ncomms7718.nxml--K54_K58
Caption: to be active against at least one DIX-Ub, except for USP5 (Fig. 5 and **Table 2**)  Four groups of DUB specificities towards DIX-Ub conjugatesUSP14USP5*TrabidA20OTUB1
Genes (7): OTUB2, OTUD3, OTUD6A, STAMBPL1, USP10, USP28, YOD1

Column: ncomms7718.nxml--K54_only
Caption: to be active against at least one DIX-Ub, except for USP5 (Fig. 5 and **Table 2**)  Four groups of DUB specificities towards DIX-Ub conjugatesUSP14USP5*TrabidA20OTUB1
Genes (6): BAP1, CYLD, STAMBP, UCHL5, USP25, USP27X
